Paper: PMC7156481 (part 6 of 7)
Gene lists read by software from the paper's tables and supplementary files (Rummagene). Names were converted to human gene symbols, whatever the organism studied; row order is not kept.

Column: 41467_2020_15543_MOESM6_ESM.xlsx-Data_S2_TM_IFNB_16h-Supplementary_Table_2_Differential_gene_expression
Caption: To understand TN and TM responses to T cell activation (TCR/CD**2**)  Supplementary Data 2
Genes (2082): HPGDS ARHGEF39 RASAL1 BTN2A1 TIMP3 OTUD7A FRAS1 DCBLD2 CAPN3 GRK5 CTSH SRGAP2C AKAP5 KCNA2 ZNF385C FGF9 LIMA1 B3GNT7 SIM2 PHYH LKAAEAR1 TNIP3 G0S2 PER1 SEC24A SPTBN5 CD72 ATP1B1 GPX4 MMRN1 TNFSF18 SLC26A9 PPP1R3D INPP4B AJUBA IFIT5 B9D1 B9D2 CBR3 OGFRL1 RBM7 GRPEL2 ABL2 ZBTB7C B3GLCT CTSF FHL3 SLC2A8 SAMD1 MXRA7 ECH1 RP2 RMI2 CEACAM1 GPR155 KYAT1 CEP15 GCAT TLDC2 FAM167A ASB1 CD9 CSRP2 JUP HSD11B1 RAMP1 ZNF75D TECR ADM5 KIAA1217 CLDN5 RNASEL LIG4 PRR5L CFAP36 AKR1C4 IL16 CCND2 STAP1 CUL5 C4orf33 HCST ANK3 SSTR3 CD164 ICOS CDC42BPG SLC28A3 NOD1 CCDC74A USP13 PTPN14 CACFD1 RNF215 RNF19B B4GALT6 DPM3 WIPI1 POGLUT3 PSMA2 UTF1 NBL1 MYCBP2 ZNF541 MFN1 NFKBIZ DYNC2H1 GPR27 RNF130 CCDC9 RFX2 MFAP3 PACS2 PRTN3 ECHS1 PTK2B CCDC167 TMEM87B SCARF1 MIER1 FAM174A STAT2 CCDC106 CEP55 CCL3 CDKL1 ADISSP SCAMP5 KIAA0040 PANK1 CFP ATP5MC1 MBOAT1 TIPIN GJA4 UCP2 KCNG1 SELP AIDA PLEKHG1 PORCN EHBP1L1 EIF2AK2 MEOX1 KPNA5 PRF1 TASL SLC9A7 CCL7 CD68 C3orf18 KCTD14 KIF23 TNFRSF12A RASL11A SERPINB9 NUDCD1 BAHCC1 ISG15 CASP7 GIMAP4 RNF207 NMI CARNS1 PCBP4 DOK4 NOTUM LRFN1 RSAD2 IGF2 CLEC7A CASTOR2 BIVM CHRNB1 C1GALT1C1 SOCS7 SMO LENG9 PARP11 BARD1 FHDC1 DTX1 KCNH2 SLC5A3 CLEC2B ZNRF2 DES PDK2 TMCC2 MAL SAT2 PRR5 PSD HELB LYRM9 TYMP OLFM2 IRF7 ADAM12 TMEM62 SH3BGRL UBA7 ENDOV ASTN2 TTC21A DBF4B CIITA C3orf38 CXCR3 SPN AMPD2 LTBP3 CBY1 AGAP1 LGALS3BP CARD16 SCARB2 FAH TSHZ1 SMCHD1 LILRB2 SHISA5 KRT7 SLC22A4 RNF19A HADH GCSH NF1 DNAJC18 CCDC34 ZNF618 ABHD4 LHFPL1 NAPA PDZD4 MCOLN2 TIPARP LCK SLFN13 ARHGEF11 MRPL34 PRDX5 HYAL3 ART3 SWI5 IGSF3 AKR7A2 CLMP RAB9A ASPHD1 SCRN2 UNC119B H2AC6 TOP1 XYLB IL11RA OPTN SLC25A23 HAS2 RNF152 ZNF28 KITLG STXBP1 TFPI2 FLT3LG CD24 SIT1 ZP3 ZNF280C RIMS2 RIT1 CDKN3 PEX6 NTHL1 IL19 BLVRA SLC35F3 ARHGAP11B CELSR2 DNPH1 SYNJ2BP CD5 KBTBD8 LYN DEK GATA3 USP42 B4GALT5 ALDH1B1 SLC26A6 FBXO48 FITM2 ABCA7 AMOTL2 NUDT8 RAB11A PRXL2A TOX2 ABCC5 SOX8 CYB5D1 CAPG VPS26B PRKAR2A ALDH1A1 NIPAL1 FAM178B EPB41L1 FABP3 IRF2BP2 KLF7 SLC25A10 ISG20 TRIM14 RAB29 ESPN STIMATE SEMA6C MYO1C CASP3 APOBEC3H EPOR NELL2 RIPOR2 P4HTM CCL1 IL9 TP53I11 CCDC78 APOL2 EVI5 TMUB2 GPR55 NAPSA CNN2 IL10RA NAMPT PAOX LRRC3 TMEM106C ACTN1 YPEL2 PLEC PGAP1 SLC16A14 TPRG1 GPAT2 CNTROB RBMS2 ZNF620 DDX60 PRRT3 PALS1 EPHA4 CELSR1 TENT4A MPEG1 VSIG1 SPTA1 UBALD2 HCN2 FBXL22 IRF2 NHS CEP131 ITIH3 IL26 PYCR1 GIMAP6 FAM161A ACP5 NT5C1B SLAMF7 TRIM25 TUBB2B ORAI2 TMEM38A TLR2 NRBP1 PMEPA1 NT5DC2 GSTK1 ARHGEF26 FLT1 SEC24D PLSCR4 TMEM256 PRDX2 SLC35A5 N4BP1 ALDOC PPM1N MSX1 GNG8 DNAJB4 PCYT2 TTC39A IL6 SPATC1L SH3BGRL3 HES4 BEX3 PDE4A IL4 ADCY7 CACNA1A SELENOM GPR153 FNDC3A DAPP1 LY96 CFAP157 NBN RFX3 UNC13D LACC1 ZFTA CHD3 ETV7 CPOX PALM DLL1 ALDH2 IRF9 BCL7A FGF2 MAST3 UROD LGMN DENND1B CAST AFAP1 LYST FBLN5 ZMIZ1 LNP1 LY6E GTF2B L3MBTL3 ESYT1 INTS12 NENF GALR2 FRRS1 AZI2 KCNA1 LGALS9 F2RL2 GBP3 POMP CXCL13 P4HA2 PRRT2 PRG4 MICAL2 NETO2 WFS1 PARP12 SEPSECS SAMHD1 EPB41L5 BRI3BP KIF5A PCDHGA10 TRIM56 ACAT2 FAHD2A ST3GAL5 MAPT SETBP1 TIA1 NECTIN2 MCL1 FRAT1 PKN3 ACTA2 STK16 SORL1 MIB2 H2BC12 FADS1 RUFY4 NAT14 EGFL6 FAM241B CERS4 CHI3L1 DDAH1 IL17F FCHSD2 MDK B3GAT1 GIMAP2 NCR3LG1 LMO2 ALDH4A1 SYCP2 XCL2 COTL1 CXCL10 LRIF1 LOXL1 AXIN2 CATSPERQ RAPGEF2 LRRC75B ITIH4 DBR1 FSTL1 GNAZ LGALS8 SARDH CDK17 IFI30 ARK2C TGFBR3 SP110 CD48 IGFBP4 ALOX5 MEP1B IL15 UHRF1 OAS1 CD86 SFXN3 GBP4 NAT1 TSPAN5 GIMAP7 CEACAM8 ARAP3 ZNF224 TNFSF11 SASH3 GPBP1 GCNT4 SERPINE1 FLYWCH2 B4GAT1 ERRFI1 MASTL EPHX2 PRKCE ZNF219 GZMB GRAMD1C PRR7 ITGB2 ARRB1 MTMR11 SYTL2 GTPBP1 SAC3D1 MAOA MVD MEGF6 FAM131B MOB3C LIM2 GPRC5C TCFL5 DCK BTG3 IFIT1 PRADC1 TMEM273 ERGIC1 DCBLD1 MYCT1 ZNFX1 ATP6V0A1 VAMP5 AFF1 FAM110B MAPK12 TAPT1 ADAMTS10 TSLIG3C DHCR7 PLAC9 LIMK1 BLNK TRIM22 ITM2A ZNF273 DDX60L C20orf204 IFITM1 YPEL3 TNFSF4 GSN CCDC146 RTL6 RORB C3orf52 BMP1 TLR7 IER5L ALAD KRT18 BTN3A3 IL9R REEP2 SRGAP2 ANKIB1 HAPLN3 TWIST1 IFT140 PDGFRB MGAT5 UBASH3A MESP1 PLXDC1 PXMP2 APOBEC3F ZCCHC14 GPR68 SIGLEC14 MPZL3 RHOF RILP FAIM2 APOBEC3A CLCN4 PC TNFRSF18 GRIP1 ACADSB PFKFB4 RICTOR PASK IFT27 IL18RAP ASL CCL17 FERMT1 MTCL2 DPEP2 CHI3L2 ESR2 GALNT11 LARGE1 MAK MOV10 IFIH1 LRRC45 ERICH3 MYRF ADAP1 METRN MXD4 LMTK3 BOLL ZUP1 NTNG2 GNG4 GFUS RPS6KA5 ZNF675 SCARB1 ADGRG1 LAG3 HSPA6 HSPA4L MAP4K2 IKBKE SP140L CORO1A GPR87 SLC27A1 SASH1 PTPRO CD47 SSH1 ZNF404 PLEKHA4 C3AR1 TRIB2 ADAMDEC1 MUC16 PPP3CA CCDC77 LHFPL6 F2R HBD RGL1 PACSIN3 AMIGO2 ZNF277 GANC ENKD1 DHRS11 ENTPD1 SLC9A9 STOX1 CCSER1 GJB6 FGD2 BCL2L14 DNAJB9 POFUT3 CCR7 QKI GPATCH11 NCALD PCDH1 ADGRA3 UBA6 IFIT1B BBC3 CTSS TMC8 POU5F1B STOML1 MX2 BLZF1 CTSA CASKIN2 LONRF2 TTC34 CABP4 SLC11A1 TRIM5 FCRL4 WDTC1 ADAM23 BAZ1A PARP10 METTL4 PHETA1 BSPRY IQCE OASL CPNE2 PHEX KATNB1 ZNF841 CHRNA6 GPR3 MEFV SAMD14 NHERF2 ANKRD23 NME4 SGSH ST6GALNAC4 SLC5A4 ZSCAN2 LDLRAD4 NLGN2 EBF4 ADAMTS1 BTN3A1 LAMP2 PPARG ZBTB42 ABHD17C GRN CCDC102A TNFSF13B ADA2 CREBRF TBC1D10C ESPL1 PCED1B AHDC1 RESF1 GSTA4 NT5C3A RASGRP2 USP28 IFI44 PDE9A SIX5 DNMT3B CSGALNACT1 H2AJ LMO7 CDKN2C CNDP2 HBEGF LRATD2 TRIM6 SELL DYNC2I2 CMIP SIVA1 C21orf58 MMAB CYB5R4 CREB3L4 BMAL2 TPRN CIMAP1B TSPAN33 FBXO39 TP53INP2 PLD3 SLC9A5 BIRC3 PGPEP1 AMIGO1 VASH1 SIGLEC10 PITPNC1 PSENEN SNX30 ARRDC3 IFIT3 SLC8A2 RCN2 TMEM205 CEBPD PNPT1 SH3TC1 TMX1 MEX3A OAS2 KLRG1 GAA RBM43 NEK6 ADAMTSL5 TTBK1 EGR4 JPH4 SPIRE1 GRAMD1B H2AZ2 UBE4B TMEM170A SLC4A10 TCIRG1 ABLIM2 UNC5C TXLNB FAM111A DPP4 NACC2 MAP1LC3A EPAS1 SLC37A4 UNC93B1 WNT10A ATP6V1H OGFOD2 TENT5C MAN1A1 TMEM229B PLEKHN1 RGS14 PAQR4 MFGE8 SETX ENC1 PTPRU ARHGAP39 ROM1 DHRS3 CD69 SPON1 F2RL1 MLKL MORN2 ANKRD16 CLDN12 ADGRG5 OTOF IL32 CYP1A1 ZNF83 ECE1 PRLR BCL9L APOL6 CGAS ABCA3 IL21 VSTM1 SIPA1L2 GGH LCAT TREM1 ARL6IP6 XRN1 PACSIN2 ANXA3 PIK3CD ZNF710 CBX2 HPSE TRIM69 PLEKHH3 CA11 VEGFB SLC52A1 MAP4K4 SLFN11 KALRN PARP9 ALS2CL IL17D IRS1 SDK1 P2RY8 FCGR3B NEXN RASSF2 EPHA2 USP33 FMR1 REC8 GCH1 BRIP1 DCTN4 CCDC184 BBOF1 VIPR1 IFNG METRNL CCNI2 ZNF704 LAIR2 KCNJ11 KLK1 MAPK8IP2 MBD5 HAVCR2 PAX9 GAS7 CSRNP1 KHK NCOA7 LSP1 CDK18 RIPK3 BRME1 USP18 FASLG SLC16A10 CERCAM PIH1D1 ATP7A IFITM3 ZNF248 MMP9 SAMD10 MYB DIP2B CDKN2D IGFBP3 TMEM88 HMGB3 TESK2 ATPSCKMT OCEL1 IL1RN IL7 PARP4 SLC38A5 CSTB FYB1 CLBA1 CCDC71L TET2 NUB1 ANXA1 LHFPL2 SMAD7 CROT ZNF318 CKAP4 CARMIL1 MAN1C1 RTN4RL2 PPM1J SHISA9 TLR1 SCIN PIGX KLF5 ABCA2 TRIM8 UTRN WARS1 NFE2 IL15RA SLFN12 CRPPA DAB2 CRYBG2 ASAH2B NECAB3 HERC5 ODF2L C6orf62 RFLNB NINJ2 SP140 CDON MAP3K8 SLFN12L PHF7 ZFYVE26 CDC73 CTSW ACTR1B RAC2 GCNT1 C21orf91 KLHL23 EPHB6 AHR IFI6 IL2 CSF3R RIPK1 H2BC21 FKBP9 CAMK1 TRPM3 KIFC3 CACNA1I PIANP CD3D HINT2 RBCK1 FOXC2 NMNAT3 IL6ST TOP2B FOSL1 EDN1 CLDND2 GAPT MYH7 CEBPB EIF4E3 H4C8 BACH1 PNPLA6 EMP1 GAMT NOS3 SHROOM1 RIN2 MYL12A AMH RAP1GAP2 COPZ2 TMEM170B FKBP1B ASPHD2 ALOX5AP DLC1 EPB42 PAM RAPGEF3 POU2AF1 ANKRD37 NOS2 FFAR2 ALDH1L2 SACK1F DKK3 HTRA2 LAP3 TOM1L2 RHEBL1 SCLT1 CCL4 MATK MVP EML3 TMTC1 ZCCHC2 ADCY1 VNN2 B3GNT2 TMPRSS13 LIF BTG1 HIF1A NATD1 RECQL4 PPARD MIEF2 WBP1 ARHGEF25 CIB2 KLF3 PHLDA1 N4BP2L2 MTX3 SERPINI1 SLC66A1 DGLUCY ARL6IP5 ADRA2A CALHM6 LDLRAP1 PCOLCE IL4R SERPING1 RBM11 SYCP2L ARMCX2 MACC1 GPR137 CARD11 ATP2B4 TNS1 UBE2S BCAR1 EXOSC9 POGLUT2 ACP6 NSUN7 CRIP1 MIMS2 CD3G LRCH2 PLOD1 SHFL ARHGAP5 RAC3 FDXR MAPK3 CORO2A RHPN1 SRGAP2B CRTAP EPN2 RTKN SNPH OBSCN RASGEF1B IMPA2 CKAP2L MVB12B AMPH IPCEF1 POU2F1 WWC1 SLC35F1 RNF24 TMEM8B IQGAP2 FBLN2 FCMR PHF11 SNX6 GPNMB GCSAM IL17RC TUFT1 HERPUD2 SEMA4C CHMP5 CREM RCN3 PRKAG2 QPRT MAPK8IP1 FEM1C ANO8 RAB40B CYP2J2 CSNK1G1 SMPD3 PINK1 TUBA8 ATP23 AGAP3 PMAIP1 MPP2 SMG7 KMT5C DYNLT3 MUC1 EPSTI1 ENDOG DEPP1 OFD1 C2orf66 IL36RN CFAP54 CAND2 ATP1A3 REEP6 TMEM204 MNDA GCA PRKG1 JAKMIP1 TBX19 GPR88 KLHL17 IFIT2 PERM1 HOMER3 TRIM38 GRAMD1A ZNF395 UBASH3B ANKRD9 WDFY1 FEZ1 SLC25A28 HELZ2 HAGHL LXN ADAMTSL4 TRIM16 MT1M ANTKMT OPLAH TUBA4A TNK2 NCAPH ZNF680 ATP12A SLC26A4 RCAN2 ITGB4 INAFM1 FAM89B CLEC5A TCF7L2 HIPK2 LMAN2L NPAS2 RAI1 TACC3 PCDH17 LMNB1 NXPH4 MYL6B CNIH2 DNAJC13 TPBGL TENT5A NHSL2 APOL1 CEP19 MYD88 DRC3 DBN1 RARG OXCT1 HDAC5 TRPC3 TLE2 TMEM120A CERK CYP4F22 PKP4 C12orf75 IFI16 KDF1 IL10 APOL3 CMTR1 CMYA5 PLCB3 SFXN5 SPATS2L ATG2A MTFR1L CDK5 STOM CD38 CRYL1 ICAM5 AREG PML COL5A2 DBH CA12 KLHL25 GPX3 RPS6KA1 GALK1 RAB19 STIMATE-MUSTN1 KCNAB3 CD27 AHCYL1 TBC1D16 SPSB1 ARL3 IZUMO4 DNM3 HOMER2 TRIM34 GLB1 ZACN INPP5D HM13 DNAJB5 LRP1 P3H3 SALL2 ANKRD42 FAM241A ZMYM1 ELMO2 SLC25A42 MLF1 PGM2L1 PNMA1 AFF2 CIB1 CLEC2D HSH2D MTURN ADAMTS4 PYHIN1 SLC50A1 TSPAN13 WIPF1 FAM171A1 PPM1K SLC45A1 KCNC3 CCDC107 PCSK1N HACD4 TICAM1 S1PR3 CCR4 NME8 RASGRP3 NID1 HYCC1 DAAM2 BAD GNG5 MOB3A CD52 ARID3A RGS9 SYNM GPRASP1 COQ8B ABTB3 LIMS2 TNFSF10 RNF144B TCN2 WDR86 CRELD2 MARVELD2 CASK QPCTL SUSD3 KDM4D JADE2 AFF3 JAML DCP2 FNDC9 IFT20 PDE4B MRC2 TMEM106A EEPD1 FHOD1 GLB1L ARHGEF9 GNB4 STAT1 DCLRE1C HRH1 ARL5B TMEM139 H1-0 RNF213 NBPF1 FNDC10 FBXO6 AKT2 SWT1 CAPN2 TCEANC PRKD2 HAUS3 ANXA2R DTNA BCL7C CXCR4 ARVCF GPR180 LMCD1 HSF5 CCR1 TM7SF2 TPCN1 GIMAP8 PILRB ACO1 MAML2 PAIP2B PARP8 MPDZ RTKN2 PRAG1 YAP1 LGALS9C MISP3 FRMD3 TRANK1 ADARB1 NEDD9 P2RX7 SSTR2 IFT81 FAHD2B CCL3L3 ZBTB18 ABTB1 BBX CABLES1 TMEM126B CGREF1 TTC39B PAK3 AXL TANK KIAA1671 PIK3R6 IL1A SPHK1 CCL22 NUGGC PIF1 TSPAN4 LYRM7 TMEM187 SLC37A1 ZBTB43 PLAU MPV17L NBEA THAP6 PANX2 PARD6A TLK2 NDC80 PPP2R5B LDAF1 GSTM4 IRF8 PKMYT1 CAMK2B PRX DIP2C CCDC18 EGLN3 KLHDC7B MID2 MXD1 NFE2L2 MDGA1 TRPS1 RHOC C1orf56 VDR SMTNL1 TMEM123 TMEM140 TSC22D1 ITM2C NME7 PLA2G10 POLN EDA GSTM2 ING2 CHCHD10 PRDM1 USP25 HCAR2 FGD4 ATP10A PPM1L PIK3IP1 KLHL15 DACT3 CUL4B PGRMC2 HIBADH DHRS13 SOAT1 UBE2C SNRPN MAN2B1 SPTLC2 HSPG2 ARHGAP15 CBX7 THBS3 CNNM2 ADGRE1 CASP8 MVK ALPK1 COL6A1 RIGI IL24 CMPK2 HYLS1 PPM1M KCNMB1 ACADVL CDR2L PAQR8 MKRN1 ASF1B RDH10 TRAFD1 ZNF254 NDRG3 GIMAP1 IFI44L CIART BMERB1 CNP TUBB2A DPCD CAVIN2 TSPAN18 CLSTN3 SLC35E3 GSTM3 MOSPD2 RNF166 DRAP1 EXPH5 FCRL3 TCEA2 ADM PPP2R2A NEO1 FAM135A IL27 SOD2 SPAG6 MTFP1 PABIR3 KLF6 ARL11 NECTIN3 CLEC11A SYTL3 ATP9A NKAIN1 RNF125 ALDH1A2 CDC25A NECTIN1 HFE OPN1SW UBQLN2 ZNF362 NEDD1 STX16 HEXIM2 FAM3A ASB2 EHD4 INO80B TNFSF12 RTP4 FGD6 GALNT14 WDR54 DRAM1 STARD10 CASP1 HRK DYRK2 LAMTOR4 PANO1 C12orf57 ABHD8 OAS3 LAPTM5 KIF26A ANK1 CCL20 INSM1 STX10 PLSCR2 GCHFR ELF1 NDUFA9 ARMCX4 ACOT9 RNF208 SIGLEC1 WDR64 CYSLTR1 FNDC3B FGL2 CCSER2 C1GALT1 MAMSTR DISC1 FOXB1 MCAM CCR5 DOP1A ABHD14A CDHR3 PLSCR1 TIMD4 DNAH12 COL6A2 SLAMF1 TXNIP ADPRM EML1 KIR2DL4 SLA2 PARD3 TMEM238 MAPRE3 RSBN1L IQCN GNG7 PI4K2B POC5 P2RY6 CAV2 RNF168 ZNF107 PBX4 C14orf132 LGALS1 CASP4 CDK5R1 CHKA RAB39A GPD2 CPA4 ATP6V1B2 ARL9 PDGFRL CCDC28B UBE2L6 GTPBP2 ARHGAP32 ZNF501 TRPC4AP ACTR3B ZSWIM4 ATP8A2 GMPR GBP1 PPOX EMILIN1 FCER1G PLAC8 DYSF IFNLR1 FAS UBXN11 TUBD1 CES1 SLC6A9 LILRA5 CD79B SAMD9L IFI27 LMNA SLC17A9 PPP1CC SLC39A8 CH25H SEMA4B LAMP3 STMN1 IRAK1BP1 PTGIS ANKRD22 SMIM35 XIRP1 S100A4 APOBEC3B SGSM2 TNFRSF11B XCL1 FUZ CD244 BIRC2 LAX1 ROGDI NECAP1 KCNQ1 ALDH5A1 PREX1 CFLAR DYNLT1 PPM1F ZNF480 TFEC CDHR1 ADORA2B CDKL5 PLEKHA6 PI16 GET1 HLF ASIC1 NABP1 CCL8 KBTBD6 ZNF462 PRXL2B SPTSSA SEC14L2 ZNF525 GPM6B TDRD7 DBNDD1 CTBS GNA11 MELTF PLPPR2 RAB3GAP1 CST3 PTMS FAM184A OSM CCNA1 CDPF1 SIDT1 LMO4 SLC38A2 STC2 INSR TNFRSF9 IRF2BPL CYP1A2 TYRO3 PRKACA HESX1 COQ10B ALKBH7 TMEM107 PRDM8 RRAGC PNRC2 SLC2A4RG TRAF3IP3 SLC26A11 MOSPD3 H3-3B MKI67 LRRC28 NBEAL1 OR52N4 GLRX ASCL2 USP15 CPXM1 ARHGDIB SHISA8 GLT1D1 CPM UAP1L1 FST NCOA3 L3HYPDH CTSO CCL2 CHRNB2 MINDY3 DLGAP1 AKAP3 SLC25A29 ATP6V0E2 ZNF608 BRCA2 XAF1 PLEKHA2 TFG CCR2 ARHGEF17 NME3 ZNF257 FLNA MIF4GD CDC45 MRC1 CTSC SPIB MSRB1 HSD3B7 IFNL1 HMG20B MED25 YEATS2 PSMA4 TMEM178B TCEA1 DTX3L HCN3 ACOXL RAVER2 CD276 TRIM21 LRRC20 MZB1 THEMIS2 MX1 ZNF468 ELOVL7 COL1A2 ADD2 ABCD1 FMO5 STX17 GADD45G OGFR DHX58 ELAPOR1 BCL2L11 SAT1 ZNF774 IFI35 CNPY4 LPIN2 NYAP2 NTRK2 GJB2 NEURL3 HIP1R SBK1 PIK3AP1 NT5M COL6A3 TMEM171 ASAH2 ERAP2 ACP3 IL12RB2 PHKA1 IFITM2 ZNF267 IFT122 PTCH1 AFMID AK5 FCGRT LZTS1 EEIG2 MFAP3L TAMALIN TEDC2 ZNF33B IRS2 GBP5 ADAR CDK2AP2 CCDC200 KRTCAP3 GSDMD GLDC SAMD9 ZNF189 GCNT2 SIMC1 INAVA SLC18B1 VWF RNF217 MCM10 XYLT1 GPR141 ABHD15 TNFRSF13C ARHGEF35 PRICKLE4 PRXL2C CXCL12 LITAF RAB6B RAB27A PROCR SH3BP2 RYR1 PPFIA3 GPHRB CD101 TCF4 SLC33A2 LAMA2 CDK2AP1 PIK3R5 SAPCD2 CFH BRD3OS TRERF1 ADSS1 TTYH3 TMEM134 ERCC2 ST6GAL1 FSD1 TMCC3 ATP13A1 PHLDA3 BRICD5 WASF3 CGN MMP25 DNAJB13 PNPLA7 DHFR PRKCB NBPF3 BRWD3 IL5 DDO JMJD1C PARP14 GIMAP5 STAMBPL1 TMED5 EDARADD CD274 TLR3 EAF2 KCNE5 ZHX3 C17orf67 E2F1 KCNA3 FMNL2 FBLN7 CCNF SPINT2 WDR91 PELI3 MORC3 XKR9 ENDOD1 SLFN5 NIBAN2 USPL1 SFT2D2 HS3ST3B1 ARNT2 KRT1 PITX1 TAFA2 ELF4 PLAAT4 SOCS3 ZBTB32 N4BP3 ZBP1 SPRYD7 ACOD1 ZNF816 ITSN1 SPTLC3 JAK2 GIPC3 TMEM60 RAD9A SGK3 CYP7B1 SPECC1 AUH SLPI BATF2 MUCL1 STK3 MEX3D CXCL11 DUSP5 TSC22D3 HDX TTC38 LRRN2 USF2 RGS1 KLF8 ENPP2 GPLD1 SCML4 MGAT4B CCDC117 ACSL6 LIFR ABCB9 CTNNBIP1 COXFA4L2 CD2AP SYTL1 GRK4 DERL3 PLEKHG3 TCEAL3 HAGH CHST12 RASA3 PPARA ITGA2 ADCY3 HERC6 ADAM19 GZMA LNPEP UBQLNL ANKFY1 SP100 SERPINB1 DACT1 FADS3 WDR62 MMAA DSP CNNM3 FMNL3 CATSPERG RND2 BBS9 KSR1 BST2 MYO5C KIT H4C9 FCER2 SNAI3 PATL2 TG LAGE3 SUB1 TNKS2 MMP7 NAA38 CRAT ANXA10 SYNE1 HDDC3 BUB1 L2HGDH TUBB4A DCXR ARHGEF3 MT2A CRTAM CARD6 CRHBP LPAR3 UVRAG CASP10 EPHX4 NCF1 UBTD1 KLF12 CPEB2 STK17A ITPKB TBC1D1 EDAR TEAD1 C5 IQCK TSHZ2 OTUB2 KDM6A RXRA GALNT3 CCL4L2 MR1 WASHC4

Column: 41467_2020_15543_MOESM6_ESM.xlsx-Data_S2_TM_IFNB_5d-Supplementary_Table_2_Differential_gene_expression
Caption: To understand TN and TM responses to T cell activation (TCR/CD**2**)  Supplementary Data 2
Genes (1341): IGFBP4 WNT3 TATDN1 SH3RF1 CMPK2 ITPKC AMDHD2 CYP2J2 CAPN5 RPS8 DRD3 TRIB2 AMDHD1 DRAXIN CRACD S100A9 BCL7A RAB6B DACT1 PTPN3 TPT1 TIMP1 ABHD4 FHIT TULP4 BLVRB FBLN7 EFNA3 C21orf91 KEL PTGIS ITGA2B TMEM178A C3AR1 PRSS2 GNRH2 ACVR1B DHRS2 PRKCA NRP1 HES6 CREB5 SELENOM ATP8B1 CKB CERCAM NLGN2 ILDR2 SLC25A53 SHF PIGW FBXL18 CYB5R2 NEK6 HDAC9 ABHD17C ATP8A1 RANBP3L GPR87 SLC22A1 MYO3B ETV5 OLAH ZNF528 ESRP2 IRF8 B3GNT8 CLCN4 BEND5 TSKU HACD4 FASLG RBMS3 SH3BP1 H2AC25 TMEM176B CNKSR3 IFNL3 HKDC1 SERPINB6 CNTN4 FAM162A SLC6A16 KRT86 TSHR HFE STRIP2 PKMYT1 LHPP SMAP2 ADAP1 CXCL13 ARHGEF25 TLE2 MYO1B EPHB6 FSTL3 ACVR2A CCNB1IP1 TMOD1 GUCY1B1 B9D1 GPR176 SMPD1 LHFPL6 BCL2L11 XCR1 CYSLTR1 NAGS MS4A3 INPP4A GCLM F2R MYH6 CCNG2 RPS3 TREX2 CXCR3 SYTL2 ITM2B EPAS1 PALLD PWWP2B PCED1A COPG2 TJP2 MRPS26 FGFR3 NYNRIN HSF4 KCNA2 EFHD1 SPOCK1 KREMEN1 SH3TC1 EHD2 PLA2G4A TRPV2 MAGI1 RAB3D FOXA3 SALL2 MAP2K6 COL6A2 IRF2BP2 SLC16A10 DNAJC18 INSR KCTD15 CTH JUN ROGDI SLC17A9 CAMLG KCNH2 TCF7 SIM1 HSPG2 S100P MYLIP CTSL SLC27A4 PPID LY6E CACNA1F C17orf107 PYCR3 AFF2 NRARP TIMP2 BAIAP2L1 TLR4 KSR2 F12 DPF1 ZNF117 GNPDA1 SLC45A1 LAIR1 TG PELI3 GPRASP3 RAB39A GPA33 PTCH2 ADGRB1 CXCL10 SHC4 TMPRSS6 TAF1D IL17RB AR RFX8 KCNK7 NHS CDR2L CDS1 SLC6A19 PPP1R13L HOXA10 RTP4 RPL13 RHBDF2 PTK2 RUFY4 DDX4 C7orf57 ZFYVE26 RHOQ TTYH1 BATF APOL4 BNIP3L OSTM1 IMMP2L RPL9 MUC4 GMPR IL5RA CNP SIRPG HRH1 CD101 MYO1D ADGRG3 CASKIN1 CPA3 RPL7 ATP7B BARX1 PTPRJ FANK1 SCN4B PACSIN3 PLEKHA7 ANGPTL6 CLIC2 FCER2 C1QTNF6 FGF19 DENND5A TTC32 CLDN12 PRSS57 CD33 GATA1 CD22 CD160 PLPP5 CAMSAP1 UBXN10 TLCD4 FMO5 LMAN1 SLC35F6 CEACAM19 ZP3 HEMK1 LARP1B STC2 THY1 SNN TBC1D1 MDFIC RPL5 EEF1A2 S1PR3 C2orf92 GPSM1 ANXA2 OPLAH PDE4D HDC EEF1B2 SYNM EGFL7 ABHD6 KISS1R NME4 CKAP4 FAM149A CACNA1D DLC1 RHEX KIAA1217 VWDE IRF4 TMPRSS3 TSACC H2BC21 BEGAIN TPD52L1 RIMKLA RAB11FIP5 DOCK6 PHLDA1 IFIT2 SCO2 PCGF2 DLL1 S100A4 XIRP1 GPR150 FCER1G MAST1 PCBP3 GLT1D1 SLIT3 ZDHHC15 ARFGEF3 ZNF558 TUBB2A ADM DMGDH ZNF334 CD36 ANGPTL4 PRF1 MS4A2 IKZF3 PJVK ZNF821 ITGB5 ARHGAP10 XK SH2D4A SOX4 ST14 ENPP3 KCNC3 ABI3 IL7R PPP1R26 PRR5L TCHH TNFRSF11A SLC26A11 KLF3 C11orf96 SLC2A10 MPV17L2 NEURL3 ZSWIM1 AANAT N4BP2L1 GSDME ABTB2 TNFSF11 TP53I3 SPTB OSBPL6 MIMS2 MYLK2 ABLIM3 SPTBN5 HBD SLC25A37 STARD10 MEGF6 DDIT4 SYT4 PRG4 PLEKHA8 CD38 PPFIA3 ARG2 NGFR HILPDA ROR2 TENT5C TGFBR3L TOP1MT KLHL6 RNASE2 PLA2G4C CXCR6 SLC38A7 THUMPD2 AJUBA XPNPEP2 CBX7 AOX1 ADA2 SH3PXD2B ATP6V1E2 PAPPA CYBA DNAJC12 C3 CPNE2 PRSS16 ZDBF2 HSPA13 GIMAP5 TREM1 CCR3 LGMN MYO15B KHDRBS3 APOD C6orf141 CA6 FAM178B GPAT3 SERPINI1 HMCN1 PRDM1 GNA11 ANGPT4 FBXO39 EIF3L RAPGEF4 TAS2R31 LPP PNCK GLIPR1 FAAH2 IZUMO4 SECTM1 GAD1 ITGA11 CCL4L2 SLC15A2 APBB3 RASGRP4 FZD7 SCAMP5 FGD2 CAMK1D SOWAHC SAMD3 ABCD2 SLC9A9 CHRNE BCAR3 KANK3 NOP53 HERC3 CA2 MEIS3 CRTAM GPR160 IL4I1 KLHL4 HMOX1 PLIN1 ACOT4 XKR9 POLR3H ELL2 ACO1 NRTN PIK3CG CARD6 GBA1 TMEM63C MALT1 SEMA4C SCN2A AOC2 TPSD1 SPTA1 CREBRF RRP36 STXBP1 AKAP12 PAPSS2 ST6GALNAC1 MANEAL MYH11 JADE3 RASGRP2 KREMEN2 TPSAB1 DDIT4L EPS8 CSF3R SULT1B1 TENT5A GAREM2 H2BC11 CDC42EP4 BEND4 CHST12 CCL19 SERPINF1 RPL3 SIRT1 MPP1 OBSL1 KDM7A NCR3LG1 SPATA6L MTSS2 PLEKHH2 ADCY1 ZNF66 FERMT2 GEM TNK1 SSTR3 FAM234A LAMP1 RTN4RL2 FAM53B PNPLA4 RGCC H1-2 PELI2 SLAMF7 TNFSF14 C2CD4C DNAJB9 KLK1 CCL4 SLC25A6 CFAP36 RCAN2 NOL3 MIB1 FSBP OSBPL1A RPS23 TSPYL2 ETV6 BEST1 DUSP29 TBX6 ITGB2 EPHA4 TMEM229B RAI14 VPS18 MT1X TTC28 ZNF550 MACC1 ANKRD18A ZC3H6 KCNMB3 CTSD ATL1 RYK KLHL29 SLC4A1 VSIG10L TNS4 ARHGAP29 SPTBN4 B4GALT6 PTPRM MYO5C TPST2 NDRG4 RGMB WNT10A GCSAM NAV2 ODAPH CFAP58 ANKRD6 EIF4EBP3 PLTP EEF1A1 PRR22 ANTXR2 PKLR ABCG1 TRIQK LCT GZMB ARHGEF37 WDFY1 TAL1 TPSB2 TRIM58 KIAA0586 TNFSF10 SNX29 KRT7 PPM1N AKNA EIF4B H2AC11 POGLUT3 OTUB2 POPDC1 SYPL1 TNFSF15 P3H3 ARSA LZTS3 E2F2 EPHB1 IGFBP2 AMZ2 HAVCR2 ADAM22 SYDE1 RGS18 UPRT STAT5B RPL21 ITPKA ARHGAP39 GPR34 TOMM40L TMEM175 ATRNL1 NPTX1 IFI27 ACSS2 SNX30 DTNA ZBTB21 IPCEF1 WDR81 PAQR8 MOV10 CHST2 PPP4R4 CTTN TYMP HPCAL1 HACE1 GPBAR1 DISP2 AARS1 ZNF563 FAM43A SV2C SNX25 TSHZ2 KLF4 KIR2DL4 CFAP45 APBA1 MVB12B TPGS1 RWDD2A GDF15 ICOS RYR2 GPRC5C TESK2 TLR3 FBXO16 IFNGR2 CDK5R1 AQP1 CSF1 HBA2 DERL3 CARD16 IL23R CYGB DGKI LGALS3BP MCOLN1 SH3BP4 MORN2 STAC3 CUL7 TRAM2 CHEK2 EDEM1 IRF2BPL PLEKHH1 NAB2 GSTA4 NALF2 ANKS6 HID1 FOXB1 CCDC146 DSCAML1 NRIP3 ZNRF3 ABCB7 LRRC63 PRUNE2 DUSP8 TCEA1 IFNL2 CEP70 GRM2 KLF7 IQCE AOC3 NKG7 DDIT3 ABI3BP RPL10 ADAM28 OBSCN SUCNR1 ASPNAT SEC11C ZCCHC7 TOGARAM2 RND1 DOC2B IGF1 PRDM8 CNOT12 MAGEF1 SCUBE1 AHSP SLC29A4 RTL9 C9orf72 COL1A2 MT2A CFAP57 MTG1 SLC52A1 MATN4 ICAM5 TCEA3 TMCC3 RSPH4A NMNAT3 TMTC2 DIXDC1 TP53I11 IL3RA CASKIN2 KLLN PYGL ITGB7 LSR RHOBTB1 COL5A3 COL1A1 FRMD5 COL27A1 SDCBP2 ALPK2 SGMS1 KAT2B OPHN1 APOC1 JUP SLC22A17 GZMA ALAS2 SMPD3 MATCAP2 ODAD3 GFI1B SPRN IFIT1 FEZ1 DGAT2 SLC2A14 SERPINE2 SCX RXRA DDR2 KLHDC7B SH2D5 SEC24A DNAJB5 CD200 RPUSD1 DUSP5 ALDOC METRN DENND11 AHCYL2 F5 LOXL3 ARMH1 MCC LRIG3 NTNG2 CAPN2 ASNS CASP1 FGL2 CD34 ATP1B1 SLC28A3 IL17REL CABP1 ELAPOR1 TIMD4 WT1 RNF157 ARHGEF11 WDR31 RCBTB2 FBLN5 C1QL1 DEPP1 DRC9 HOOK1 EGLN3 PPP4R1 AEBP1 SELL RPS3A IFNL1 SAMHD1 ADAMTS14 ASGR1 AOC1 SYNPO2 CCND1 WFDC5 ZNF286A BBC3 TNNC1 NACAD ZNF571 PHEX PLCB1 UGT3A2 HOXB6 TNFRSF19 IL1A NPAS2 DRC11 CLEC4F CRISPLD2 INSL3 KCNK1 NBPF3 GPRIN3 KIT CTSC MAL HSF5 ASB16 CD70 RSAD2 HOMER2 MSI1 ULBP1 RPL12 ABRAXAS1 SPHK1 TSPAN18 H4C9 GIPC1 RACK1 HERC6 PLSCR1 LMCD1 PRKCE SBK1 FCMR WWC2 SLC16A14 KLHDC8B SYN1 ZNF80 FGFR1 SMOX NAP1L1 POLI PANX2 LRRC45 CCNG1 CBFA2T3 MAP3K5 EPHB4 ZNF473 MEX3A SLC15A3 NT5E FUOM CEND1 ANKRD33B PTPRF EGFL6 EPOR RYR1 XRRA1 SCN8A CLSPN CNTNAP1 HAUS7 JMY EPB41L4B SLC16A2 CA11 NT5DC2 RAPH1 TIGIT DUSP4 CCR2 STOM NID1 KCNC4 CCR5 PARD3 AMOT MTUS1 INPP4B LINGO4 SCARB2 TNFSF9 ARHGAP32 ARMC5 HSPA6 IL10 CCDC6 PHOSPHO1 RPS6KA2 DMRT2 INSIG2 NFE2 TRIM7 CA9 PPM1J COXFA4L3 SHC2 VASH1 IL15 FOXD1 NCKAP5L VLDLR IL22 VEGFA UPK1A TNFRSF1B GNS F11R DOK5 ZNF860 LRG1 PEG10 SOCS7 SPX ATP2A3 PAIP2B GKAP1 PAN2 GBP3 HBB CCDC7 C1R ACP2 UBASH3B HSPB1 IL26 SERHL2 H1-0 SLC35F3 TRPC1 PSTPIP2 MT1E OAS3 ZNF704 RGS6 VASN ESRP1 PTK7 GYG1 TMEM65 SLC6A8 VPS37B PYHIN1 SACK1A SLCO2B1 IFIT3 FCGR3A MATK KIAA1671 ACBD7 ITGA1 RILP SMIM1 H2BC5 TSEN54 AKAP3 DLG5 DIO2 XDH IFI6 BHLHA15 RASGRP3 IGFBP6 CTLA4 MST1 EHD1 ATP12A FAM114A1 TECTA DPF3 PI16 SYTL4 ACTR1B SASH3 GREB1 MPP7 CBX5 CFD SPINT2 CFAP54 PGGHG PYCR1 FGF2 KLHDC1 FAM171A1 TMPRSS9 GNLY TNNT1 FLVCR2 PRXL2A MMP10 MISP3 TMEM98 OMG CDKN2A ENO2 PRTG SLC9A7 DOLK LGALS14 EIF3E SEMA3A NCOA3 OAF ADAMTS7 ERRFI1 SLC27A3 QRICH2 NTRK1 ATP8A2 HES7 CEBPD SERPINA1 EML2 FZD4 LMNTD2 TTC3 EDARADD NDOR1 CDK18 CCR1 NELL2 NEURL1 TMEM119 BCL6 MYH7 ABCA4 CCDC74B ERFE KCTD19 ZDHHC23 GBP1 N4BP3 SPAG6 CDC42BPB RAB27B SIM2 TMEM145 CRTAP PM20D2 GLDC GPR153 YPEL4 SLC16A6 ATAD3B CD52 ABCD1 XXYLT1 AFAP1 SNAP25 ENTR1 MLF1 PGLYRP4 CFAP157 SLC30A4 PAQR7 LEPR LAG3 INSC SIGLEC6 ADGRD1 RPL4 CD9 DCDC2B GPR84 RYR3 SEMA3B AKAP5 CHI3L2 KCTD14 MGAT5 CXCL16 FFAR3 RNF208 L3MBTL3 VWA1 ADM2 KLF2 SHROOM1 BAMBI AGTPBP1 MYO1F SAMD4A MXI1 PDGFRB RPL13A ATP6V0D1 ZNF277 FAM153A LRP1 FHL1 TMEM263 COL15A1 CCR4 ZFYVE9 STS ALPK3 SH2B2 SLC25A29 PMAIP1 SPRED3 TIFA RCN3 CDC42EP1 ZNF395 IL3 ETV3 SPATS2L SMIM14 SDK1 CCRL2 DHRS3 LPAR3 LTA4H FUT7 SOAT1 LRRN3 STBD1 REPS2 PLCG2 C3orf62 HAPLN3 TP63 PTPRK EPN2 GPR15 NFIX TMEM44 GLMP ESR1 RHOB CD244 RAC3 OTOF FAM117B ABO ITGA2 ALDH1A1 CC2D2A SLC14A2 SLFNL1 TEAD4 CAPSL LDLRAD4 MAPK8IP2 BBS12 H2AC6 BCL2L2 ETV4 FES DBNDD1 CALCB FAM110C RNF183 MAJIN ZNF521 EFEMP2 LRP2 HMSD ARMCX4 GRTP1 ASS1 RPP25 AVPR2 CLSTN1 PLAAT4 PHLPP1 FADS1 CCR10 SLC26A4 CBARP PIR RASGRF2 ISYNA1 SRPK3 GPC1 CTSW VAV3 PPFIBP1 APOE RPS6 PLCD4 SDHAF4 RPLP0 ST3GAL5 NTRK2 ETV7 BSPRY TRIB1 RAB39B LMO2 TSLP CDKL2 SOCS2 CD200R1 PIK3R3 GCNT1 GNG7 TMEM217 TNFRSF9 SLC8A3 ST8SIA6 SYNGR3 HSPA4L ATP23 BLVRA IFI30 GPRIN1 IGF2BP2 RBPJ AGTRAP HEYL OSBPL10 ACKR2 IL12RB1 PEX5L CDKN2C HOXB9 ADAMTS10 ZFP69B CDKL1 FAR2 ZCCHC14 ALDH7A1 FRMD6 FILIP1L MAP1B ACTN1 CASR BACE2 MARCKS PPP2R5B CSF2RB LRRC36 CFAP96 CLMP RHCE PTGS1 CR1 CLC PMP22 MBLAC1 ATP1A3 CAPN14 AXIN2 SLC2A3 EEA1 AHR ATP9A CDC25B RIMS2 GATA2 LIPC FAM13A NHSL1 SERPING1 CPNE7 SLC51A RPS4X RDH5 MYO18B IFNW1 NPTXR RHAG TDRD9 SELPLG ACY1 FN3K TIAM2 RAB31 RNF19B CLEC2B ITGA5 IKBKE SPRY1 C5orf34 GLIS2 A4GALT RAB5IF FST OTOA LMF2 LIMS2 KLF1 C2orf72 STON2 SMAD1 PPARG LYL1 MAPKAPK2 H2BC12 MANSC1 ZBP1 SPEF2 CLU RHOBTB2 MAPT CASP7 GK RAB30 IFNB1 TST CBS RDM1 PRTFDC1 NLRP6 PLEKHA5 TRIP10 PIGV GLB1L3 CREB3L2 CNR2 IL21 SLC52A2 SFMBT2 CHDH CAMK2B SLC25A35 TSNAXIP1 ARL9
